Paper: PMC11974941
Source: Rummagene, which extracts columns of genes from supplementary tables. Genes are given as human symbols even where the study used another organism, and not in the table's order.

Column: media-1.xlsx-Table_S1-REPORTED_GENE_S
Genes (29): AOPEP, ASIC2, CDH10, DENND1A, DGKI, DRC11, ERBB2, ERBB3, ERBB4, FSHB, FSHR, GABRA4, HMGA2, IKZF3, INSR, KHDRBS3, KRR1, LHCGR, MAPRE1, MYO10, PLGRKT, RAD50, SOD2, THADA, TOX3, TTC28, WWTR1, YAP1, ZBTB16

Column: media-1.xlsx-Table_S1-UPSTREAM_GENE_ID
Genes (13): ADGRB3, ASB15, CDH10, CDK12, DRC11, GATA4, KRR1, LHX2, PLGRKT, RAB5B, RPS26, SOX8, ZNF438

Column: media-1.xlsx-Table_S1-DOWNSTREAM_GENE_ID
Genes (15): ACKR3, CD274, ERBB3, FIGN, HS3ST4, LMBRD1, LMOD2, MC4R, NEIL2, NEK6, NEUROD2, SLC38A11, SSTR5, SUOX, TOX3

Column: media-1.xlsx-Table_S1-SNP_GENE_IDS
Genes (31): ADCY5, AOPEP, ASIC2, CCDC91, CHEK2, CKAP5, CRB1, CUX2, DENND1A, DGKI, ERBB3, ERBB4, FSHR, FTO, GABRB1, GATA4, GIPR, HMGA2, IKZF3, INSR, MAPRE1, MYO10, PPARG, PROX1, SOX5, THADA, UNC5C, WWTR1, YAP1, ZBTB16, ZNRF3

Column: media-1.xlsx-Table_S2-GENES
Genes (27): AOPEP, ASIC2, CCDC91, CDH10, CNTNAP5, CUX2, ERBB4, FSHR, GABRB1, GIPR, INSR, KAZN, KHDRBS3, LHCGR, MAPRE1, MYO10, PLGRKT, PPARG, PROX1, SOX5, SOX8, TOX3, UNC5C, WWTR1, YAP1, ZBTB16, ZNRF3

Column: media-1.xlsx-Table_S5-Locus
Genes (31): AOPEP, ASB15, ASIC2, CCDC91, CDH10, CNTNAP5, CUX2, ERBB4, FSHR, GABRB1, GIPR, HMGA2, INSR, IRF1, KAZN, KHDRBS3, LHCGR, MYO10, PLGRKT, PPARG, PROX1, SLC38A11, SOX5, SOX8, THADA, TOX3, UNC5C, WWTR1, YAP1, ZBTB16, ZNRF3

Column: media-1.xlsx-Tabls_S6-T_co_F
Genes (186): ABL1, ABT1, AGO1, AGO2, AHR, ARID1B, ARID2, ASXL1, ATF2, ATF3, ATM, BACH1, BCL3, BHLHE40, CALR, CAMTA1, CBX2, CCAR1, CCAR2, CDX2, CEBPB, CEBPD, CEBPZ, CHD1, CNOT7, CTCF, CTNNB1, DAXX, DDX5, DPF2, E2F5, E2F6, E2F7, E4F1, EGR2, ELF3, ELK3, EP300, ETS1, EWSR1, FHL2, FIP1L1, FLI1, FOXA1, FOXC2, FOXK2, FOXP3, FOXQ1, FUBP1, FUS, GABPA, GATA1, GTF2B, HDGF, HMG20A, HMGA2, HNF1B, HNF4G, HNRNPK, HNRNPL, HNRNPLL, HOXA1, HOXB4, HOXC6, HSF1, HSF2, HTATIP2, IRF6, JARID2, KAT5, KDM1A, KDM3A, KDM5A, KLF9, MAF1, MAFG, MARK2, MAX, MEF2A, MEIS2, MYB, MYT1L, NANOG, NFAT5, NFATC2, NFKBIZ, NFYB, NKX2-1, NONO, NPAT, NR4A1, NR4A3, NR5A2, NSD2, PARP1, PAX2, PAX3, PCBP1, PCBP2, POLR2G, POU2AF1, POU5F1, PRDM1, PRDM14, PRDM15, PRMT1, PRPF4, PSIP1, PTBP1, RBBP7, RBFOX2, RBM15, RBM17, RBM22, RBM25, RBM34, RCHY1, RFX5, RIOK2, RUNX1, SAFB, SAFB2, SALL4, SETDB1, SF1, SIRT1, SIX5, SKI, SMAD2, SMAD3, SMAD5, SMARCA1, SMARCA2, SMARCC1, SNAI1, SNRNP70, SOX17, SOX9, SP100, SPDEF, SRF, SRSF3, SRSF4, SRSF7, SRSF9, SSB, SSRP1, STAT2, STAT5A, SUB1, SYNCRIP, TAF15, TARDBP, TBL1XR1, TCF3, TEAD4, TET1, TFDP1, THAP1, TRIM28, TWIST1, TXNIP, U2AF1, U2AF2, UBE2L3, USP7, WDR77, WRN, WT1, XBP1, XRCC5, YBX1, YBX3, ZC3H11A, ZC3H8, ZEB1, ZEB2, ZHX2, ZIC5, ZKSCAN3, ZNF25, ZNF384, ZNF598, ZNF622, ZNF750, ZNF830

Column: media-1.xlsx-Table_S10-locus
Genes (22): AOPEP, ASB15, ASIC2, CCDC91, CDH10, CNTNAP5, CUX2, ERBB4, HMGA2, IRF1, KAZN, LHCGR, PLGRKT, PPARG, PROX1, SLC38A11, SOX8, THADA, UNC5C, WWTR1, YAP1, ZBTB16
